Paper: PMC3273378
Gene lists read by software from the paper's tables and supplementary files (Rummagene). Names were converted to human gene symbols, whatever the organism studied; row order is not kept.

Column: emboj2011431s2.xls-WT_vs_Mbd3NULL_P_0_01-Unnamed_6
Caption: Supplementary Table 1
Genes (1294): AARD, AASDH, AATF, ABCC5, ABHD1, ABHD14A, ABHD14B, ABHD8, ABR, ACAA2, ACADS, ACBD4, ACOT1, ACOT7, ACOT8, ACOXL, ACP2, ACRBP, ACSL3, ACSL6, ACTA1, ACTA2, ACTN1, ACTN3, ACTR1B, ADA, ADAMTS7, ADAT2, ADCK1, ADCK5, ADCY6, ADD1, ADGRA3, ADK, ADRB2, ADSS1, AFDN, AGFG2, AGPAT2, AHCY, AHI1, AHNAK, AHNAK2, AIM2, AK1, AK3, AK7, AKAP1, AKAP12, AKT1S1, ALDH1L1, ALDH5A1, ALG6, ALOX12B, AMFR, AMHR2, AMN, AMOTL1, AMOTL2, AMPD3, ANAPC5, ANGPTL4, ANK2, ANKRD1, ANKRD27, ANKRD50, ANKRD6, ANO10, ANXA2, ANXA3, ANXA4, ANXA5, AOAH, AP1M2, AP3B1, AP4S1, APH1A, APPL1, ARAP3, ARFIP1, ARHGAP18, ARHGAP21, ARHGAP22, ARHGAP30, ARHGAP8, ARHGDIB, ARID1B, ARID3B, ARL4A, ARL4C, ARL6IP5, ARMCX2, ARNT, ARRB1, ARRDC1, ARRDC4, ARSA, ART5, AS3MT, ASB1, ASB13, ASB8, ASIC1, ASPRV1, ASS1, ATG9B, ATOX1, ATP10A, ATP12A, ATP2A2, ATP2A3, ATP9A, ATXN1L, AXIN2, AXL, B2M, B3GALNT1, B3GNT5, B4GALT6, BAHCC1, BBS5, BCL2L1, BCL2L10, BCL7C, BCL9, BDNF, BHLHE40, BIRC7, BLCAP, BLOC1S5, BLVRB, BMP1, BNIP2, BNIPL, BRD2, BRIX1, BSCL2, BTBD6, C2, CABLES1, CACHD1, CACNA1H, CACNB3, CALML4, CAMK2D, CAMK2N2, CAMTA1, CAPN1, CAPN2, CASK, CASP14, CASP6, CAV1, CAVIN1, CAVIN3, CBARP, CBLN1, CBR1, CBS, CCDC124, CCDC28B, CCDC3, CCDC66, CCDC80, CCL25, CCL27, CCN1, CCN2, CCN4, CCND1, CCND2, CCND3, CCNO, CD151, CD248, CD40, CD44, CD63, CD79B, CD80, CDC42EP5, CDC42SE1, CDC5L, CDH3, CDK14, CDK5RAP2, CDKL2, CDKN1A, CDON, CDX2, CDYL2, CEACAM20, CELA2A, CELSR3, CEP41, CERS2, CFAP45, CGRRF1, CHD6, CHGA, CHKA, CHMP2A, CHRNB1, CHST12, CHST7, CISD1, CITED2, CLCA4, CLGN, CLIC1, CLIC6, CLIP1, CLK2, CLN3, CLTB, CMKLR2, CMTM6, CNDP2, COBL, COL17A1, COL1A1, COL2A1, COL4A5, COL5A1, COL7A1, COL8A1, COLEC12, COMMD3, COPS7A, COPZ2, CORO2B, COTL1, CPE, CPEB4, CPLX1, CPN1, CPNE9, CRABP1, CRABP2, CRCT1, CREB3, CREB5, CRELD2, CRLF1, CRTAC1, CRYBG2, CRYZL1, CSF1, CSMD2, CSN3, CSNK1E, CSTB, CTDSP1, CTF1, CTHRC1, CTSC, CTSH, CTTN, CTXN1, CUL4A, CUTA, CUX1, CXADR, CXCL12, CXCL16, CXXC1, CYLD, CYSLTR1, DAPK2, DAPK3, DAZL, DBI, DBN1, DBP, DCAF4, DCBLD1, DCN, DCTN3, DDAH1, DDC, DDR1, DDX25, DDX41, DDX49, DEFB130A, DENND3, DENR, DES, DGKA, DGKK, DHPS, DHRSX, DHX34, DIRAS1, DIS3L, DIS3L2, DLK1, DMRTC1B, DNAH11, DNAJB13, DNER, DNM1L, DNMT3B, DOCK11, DOK2, DPP4, DPPA3, DPYSL2, DPYSL5, DRC4, DST, DTNA, DTX1, DTX4, DTYMK, DUSP11, DUSP19, DUT, DVL1, DYM, E2F2, ECE2, ECHDC2, ECM1, EDN1, EFNA5, EFNB1, EFR3A, EGFR, EGR1, EIF2S2, EIF4E3, ELF1, ELK3, ELMO1, ELOVL4, ELOVL5, EMP3, ENG, ENO3, ENPP2, EPAS1, EPHA1, EPHA2, EPHB2, EPHX1, EPHX2, EPS8L2, ERF, ERFE, ETFA, ETFRF1, ETHE1, ETNK1, ETS1, ETV4, EVI5, EVPL, EXOC3L1, EXT1, EXTL3, F11R, F2RL1, F5, FAM117B, FAM13B, FAT1, FBP2, FBXL17, FBXO2, FBXO4, FBXW5, FCMR, FGD2, FGF13, FGF17, FGF8, FGFBP1, FGFR1, FGFRL1, FHL1, FHL2, FIGN, FIZ1, FJX1, FKBP6, FLNC, FLOT2, FLRT3, FLT1, FMNL2, FMR1NB, FN1, FNTB, FOSL2, FOXN3, FOXO3, FOXQ1, FUBP1, FXN, FXYD4, FXYD6, FYRD1, FZD10, FZD2, GABARAPL1, GABRB3, GAD1, GADD45G, GALNT11, GALNT2, GBP1, GBP2, GBX2, GCDH, GCNT3, GFOD1, GGA1, GGTA1, GHR, GIPC1, GJA1, GJB3, GKAP1, GLI3, GLIPR2, GLS2, GLT8D1, GMCL1, GMFG, GNA14, GNA15, GNB2, GNG13, GOLIM4, GOT1L1, GPA33, GPC1, GPC3, GPD2, GPHN, GPN3, GPR83, GPS1, GPX2, GPX3, GPX7, GPX8, GRB10, GRIP1, GSTCD, GSTM2, GTF2H1, GTF2I, GTF2IRD2, GUCA1A, GULP1, GZMM, H1-2, HAP1, HAS2, HAT1, HCN2, HDAC7, HEBP1, HECTD2, HEMK2, HES6, HIPK2, HK1, HLCS, HMG20B, HMGCL, HMGN5, HOMER2, HOPX, HORMAD2, HPCAL1, HSPB1, HSPB2, HSPB8, HSPG2, HTATIP2, HTRA1, IARS2, IER5L, IFITM1, IFITM2, IFITM3, IFNGR2, IFT172, IFT81, IFT88, IGDCC3, IGDCC4, IGF1R, IGF2BP3, IGFBP3, IGFBP4, IGFBP5, IGFBP7, IGSF1, IGSF10, IGSF11, IGSF5, IGSF9, IL17RC, IL24, IL33, IL3RA, ILDR1, ILK, ILKAP, IMPDH1, INA, INHBA, INSM1, IPO8, IRF2, IRF5, IRF6, IRGQ, IRS2, ITGA3, ITGAE, ITGB1, ITGB4, ITGB7, ITM2A, ITPK1, ITPKB, ITPR1, ITPRID2, IVNS1ABP, JAK1, JAK2, JUNB, KANK4, KBTBD2, KCNH3, KCNK6, KCP, KCTD1, KCTD6, KDELR2, KDELR3, KDM1B, KIAA1217, KIF1A, KIF1B, KIF3C, KIF5C, KIFAP3, KIFC2, KLF7, KLHL26, KLHL9, KLK10, KLK11, KLRG2, KMT2C, KNDC1, KRABD3, KRAS, KRT10, KRT17, KRT18, L3MBTL3, LAPTM5, LARGE1, LARGE2, LARS1, LASP1, LCMT1, LDOC1, LEMD1, LEMD2, LENG9, LETMD1, LGALS1, LGALS3, LGALS4, LGALS7, LGALS9, LGMN, LHFPL2, LHFPL6, LIMCH1, LIMS2, LIN28A, LIN7B, LLGL2, LLPH, LOX, LOXL1, LPAR4, LPAR6, LPP, LRBA, LRCH1, LRFN3, LRIG3, LRP2, LRRC28, LRRC41, LRRC8C, LRRK1, LRRK2, LTB, LTBP1, LY6G6D, LY6S, LYPD1, LYPD2, MAGED2, MAGEE1, MAML1, MAML2, MAN2A1, MAN2B1, MANEA, MAP2K5, MAPK11, MAPK12, MAPKAP1, MAPKAPK2, MAPT, MARCKS, MARCKSL1, MARVELD1, MARVELD3, MAST4, MATN1, MBD3, MBP, MCAM, MCC, MCOLN3, MDK, MED12, MED14, MED30, MEGF8, MEIS1, MEIS2, MELK, METTL4, METTL8, MEX3A, MFAP3L, MFAP5, MFHAS1, MFSD2A, MIA2, MICAL3, MICU2, MID1IP1, MIDN, MKLN1, MKX, MLANA, MLLT11, MMD, MMP17, MMP25, MMRN2, MNS1, MOB3A, MOCOS, MOGAT2, MOSPD1, MOV10L1, MPI, MPRIP, MRAS, MREG, MRPL34, MSH6, MSLN, MSN, MSRB1, MSTO1, MTA1, MTAP, MTCH1, MTCH2, MTDH, MTIF3, MTMR11, MTMR12, MYADM, MYBL2, MYC, MYCBP2, MYCL, MYH10, MYL4, MYO15B, MYO1G, MYO5A, MYO5C, MYOM3, NAA15, NABP2, NAGK, NAPSA, NDN, NDUFA7, NDUFC1, NEDD4L, NEDD9, NEFM, NES, NEU1, NFATC4, NFE2, NHERF2, NHLRC1, NHSL1, NID2, NIPAL2, NISCH, NKIRAS2, NKX2-4, NKX6-3, NLE1, NLRP14, NME4, NME7, NMRAL1, NNAT, NOG, NOL3, NOTUM, NOX4, NPTN, NPW, NQO1, NR1I4, NR6A1, NRM, NSMAF, NSMF, NT5DC2, NT5E, NUAK1, NUBP2, NUDT11, NUDT2, NUDT4, NUP205, NUS1, OASL, ONECUT2, OSTF1, OTUB2, OTUD7B, OTX2, PABIR2, PACS2, PAIP2B, PAK3, PALLD, PANK1, PAQR9, PARN, PARP12, PARP6, PARVA, PATZ1, PAWR, PCBD1, PCBP4, PCCA, PCDH1, PCDHGA4, PCSK4, PCSK6, PDCD10, PDCD5, PDE1B, PDE6D, PDGFB, PDGFRL, PDLIM2, PDLIM3, PDLIM7, PDZD11, PDZK1, PEA15, PELI2, PFKM, PFKP, PHC1, PHC2, PHF13, PHF19, PHGDH, PHLDA1, PHLDB1, PIK3CD, PIM1, PIM2, PIP4P2, PIP5K1B, PITX2, PIWIL2, PIWIL4, PKD2, PKD2L1, PKIA, PKP2, PLA1A, PLA2G12A, PLA2G1B, PLAT, PLCD1, PLCD3, PLCXD1, PLD3, PLEC, PLEKHA1, PLEKHA6, PLEKHG2, PLEKHM2, PLK3, PLOD3, PLPP2, PLPP3, PLXDC1, PMP22, PMVK, PNPLA3, POFUT3, POGLUT2, POLH, POLR2E, PON2, POP5, POU3F1, PPFIA3, PPFIBP1, PPP1R11, PPP1R13B, PPP1R14D, PPP1R16A, PPP2R2C, PPP2R3C, PPP2R5C, PPP3CA, PPP3CB, PPP4R4, PRCP, PRDM2, PRDX2, PRF1, PRICKLE1, PRNP, PRPSAP1, PRR13, PRR5, PRSS8, PRTG, PRUNE1, PRX, PSAP, PSD4, PSKH1, PSTPIP1, PTER, PTGES, PTK2B, PTN, PTP4A3, PTPN14, PTPN21, PUM2, PWWP2B, QPCT, QTMAN, RAB11FIP4, RAB18, RAB25, RAB27A, RAB28, RAB32, RAB33A, RAB34, RAB3A, RAB3GAP2, RAB3IP, RAI1, RALGPS2, RAP1GAP2, RASA1, RASD2, RASGRP1, RASL11A, RASSF4, RASSF5, RB1, RBBP4, RBBP7, RBKS, RBM47, RBMS1, RBMS2, RBP1, RCAN3, RCBTB2, RCCD1, RCSD1, RDH11, REEP1, RELA, RELB, RELL1, RELN, REPIN1, RERG, RETSAT, RFX6, RFXAP, RGS12, RGS17, RHBDF1, RHOB, RHOBTB3, RHOC, RHOF, RHOU, RHPN1, RIMS2, RIN1, RIN2, RIPK2, RIT1, RLN1, RNASET2, RNF103, RNF130, RNF170, RNF181, RNF208, RNF213, RNF214, ROBO4, ROCK2, RPL21, RPL3L, RPP38, RPRM, RPS6KA3, RPS6KL1, RRAS, RSAD2, RSRC1, RTL6, RTN1, RTN3, RUNDC3A, RUNX1T1, RUVBL1, RYK, S100A1, S100A14, S1PR2, SALL2, SAMD4A, SAMD9L, SAV1, SBK1, SCAMP1, SCARA5, SCARF2, SCHIP1, SCIN, SCRN1, SCT, SDC2, SDC4, SDCBP, SDCBP2, SDF2L1, SDK1, SEC63, SELENON, SEMA3E, SEMA6A, SEMA7A, SERPINF1, SERPING1, SERPINH1, SERTAD2, SERTAD4, SESN1, SETD7, SFN, SFRP1, SGK3, SH3TC2, SH3YL1, SHD, SHF, SHMT1, SHROOM2, SIGMAR1, SIRPA, SIRT7, SLAMF9, SLC15A2, SLC16A5, SLC1A1, SLC1A3, SLC1A4, SLC24A3, SLC25A16, SLC25A20, SLC25A24, SLC25A3, SLC27A2, SLC29A3, SLC35D2, SLC35E1, SLC35H1, SLC37A1, SLC38A5, SLC39A11, SLC39A13, SLC39A4, SLC44A1, SLC44A4, SLC46A1, SLC46A3, SLC50A1, SLC5A6, SLC66A2, SLC66A3, SLC67A1, SLC6A12, SLC6A13, SLC6A15, SLC8B1, SLCO2B1, SLF2, SLIT2, SLITRK5, SMO, SMOC1, SMPDL3B, SMTN, SMTNL1, SNAP23, SNAP29, SNAPC3, SNCA, SNCG, SNTA1, SNX18, SNX27, SNX33, SNX8, SOAT1, SOAT2, SOCS5, SOHLH2, SOX11, SOX12, SOX21, SOX7, SP2, SP5, SP8, SPARC, SPATA13, SPECC1, SPINK2, SPINT2, SPOP, SPRED1, SPSB1, SPTBN4, SRF, SRP9, SRR, SRSF3, SRXN1, SSBP2, SSTR2, ST3GAL2, ST6GAL1, STAC2, STAP2, STARD13, STARD8, STBD1, STC2, STK39, STK40, STMN2, STT3A, STX3, STX4, STX6, SULF1, SUMF2, SVBP, SWAP70, SYDE1, SYN1, SYNJ2BP, SYNRG, SYP, SYT1, SYT4, TACSTD2, TADA2A, TAF7L, TAGLN, TAGLN3, TALDO1, TBC1D9, TBCEL, TBX3, TBXT, TCEA2, TCEA3, TDRD12, TDRD3, TDRD7, TDRKH, TEAD2, TEAD4, TEK, TES, TESC, TEX11, TEX2, TGFB1I1, TGFB2, TGFBI, THBS1, THBS3, THEM5, THOC7, THUMPD3, THY1, TIMP1, TIMP2, TIMP3, TJAP1, TKTL1, TLE3, TLE5, TLR2, TM4SF5, TM6SF1, TMED3, TMED7, TMEM120B, TMEM121, TMEM129, TMEM132A, TMEM14C, TMEM17, TMEM192, TMEM41A, TMEM43, TMEM45B, TMEM50B, TMEM63B, TMEM82, TMEM9, TMSB4X, TMTC4, TMX4, TNFRSF12A, TNFRSF13B, TNFRSF19, TNNI2, TNS1, TOX, TPBG, TPH2, TPI1, TPM1, TPM2, TPM4, TPPP3, TRAF3IP2, TRAF6, TRIM2, TRIM25, TRIM26, TRIM32, TRIM36, TRIM67, TRIO, TRIOBP, TRIP12, TRIP6, TRMT2B, TRO, TSC22D2, TSEN2, TSHZ1, TSPAN2, TSPAN32, TSPAN7, TST, TTC39A, TTC8, TTC9B, TTLL4, TTN, TWIST1, TWIST2, UBAC1, UBE2E2, UBE2Q2, UBL3, UBR7, UBTD2, UCHL1, UCHL3, UHRF2, ULK2, UNC5B, UPK1A, UPK2, UPK3B, USE1, USF2, USP11, USP47, USP54, VARS2, VASN, VEZF1, VGF, VGLL3, VILL, VIM, VLDLR, VPREB3, VPS53, VPS8, VWA2, VWA5A, WARS2, WAS, WDR1, WDR5, WDSUB1, WFDC2, WHAMM, WIPF3, WLS, WNT3A, WNT4, WNT5A, WNT5B, WNT7A, WNT7B, WNT8A, WRN, YBX1, YIF1B, YJU2B, ZAP70, ZBTB2, ZBTB32, ZBTB46, ZC2HC1A, ZC4H2, ZCCHC18, ZCCHC3, ZDHHC15, ZFHX2, ZFP28, ZFP3, ZFP57, ZFP90, ZFPM2, ZFX, ZMYM2, ZMYND8, ZNF296, ZNF496, ZNFX1, ZNRF2, ZSWIM4, ZXDA, ZYX
